Paper: PMC6436036
Gene lists read by software from the paper's tables and supplementary files (Rummagene). Names were converted to human gene symbols, whatever the organism studied; row order is not kept.

Column: jcbn18-63.nxml--Gene
Caption: To identify the possible molecular targets for fisetin-induced apoptosis, HSC**3**  Downregulation of gene expressions in fisetin-treated HSC3 cellsANKRD1RAB27AGBP3MANSC1SLC29A3EPHX4SFR1IL24CASC5DLGAP5HSPH1FAM111BPDCD4SRGAP1ASUNBAZ1AUACAASPMFAM69ATAF5HEATR5AKIF14POLR3BSH2D1BNANOS1XRCC6BP1GLCETGFB2ZNF488CD58HELBGLMNSTAMBPL1CDC14AKIAA1107IFIT3EXOC6FAM102BRNF2FNBP1LPIGBRPS6KA5RASA3KAT6BVANGL1PWP1TPRCACHD1HTR1DCMASUAP1PDS5BNR2F2KIAA0586RGCCTENC1AMIGO2SIN3ADIO2STOX1DOCK9DHRS3UTP20SMC3AIM2DENND4ACLEC9ADRAM1RNF19BEPS8SACSTARBP1RAB38CD44STILTRAPPC6BALG6ESPL1BLZF1PTPRJ
Genes (15): CHAC1, SESN2, RNF2, GAPDH, ANKRD1, UACA, FCER1G, RAB27A, MANSC1, C1orf162, LATS2, ARRDC4, GBP3, EPHX4, SMC3

Column: jcbn18-63.nxml--Gene_symbol
Genes (80): HEATR5A, TARBP1, BAZ1A, TRAPPC6B, ANKRD1, MANSC1, NR2F2, CLEC9A, SLC29A3, GLMN, DOCK9, PWP1, ASPM, KIAA0586, UAP1, DENND4A, UACA, ATP23, INTS13, STAMBPL1, RNF19B, PDCD4, TGFB2, BLZF1, SIN3A, VANGL1, DRAM1, STOX1, TAF5, GBP3, SH2D1B, ALG6, PTPRJ, BTBD8, CD58, DIPK1A, NANOS1, HELB, IFIT3, PDS5B, KNL1, FAM111B, DHRS3, FNBP1L, KAT6B, ZNF488, PIGB, STIL, RNF2, EPS8, CACHD1, EPHX4, RASA3, IL24, CD44, CDC14A, TNS2, AIM2, SFR1, SACS, DLGAP5, RGCC, ESPL1, HSPH1, GLCE, CMAS, POLR3B, SMC3, TPR, AMIGO2, DIO2, HTR1D, UTP20, RPS6KA5, RAB38, EXOC6, SRGAP1, EEIG2, KIF14, RAB27A
